Paper: PMC4667498
Gene lists read by software from the paper's tables and supplementary files (Rummagene). Names were converted to human gene symbols, whatever the organism studied; row order is not kept.

Column: 12864_2015_Article_2223.nxml--Unnamed_0
Caption: By applying LRAcluster on the TCGA pan-cancer dataset (**1**)  The unsupervised clustering results of pan-cancer analysisC1C2C3C4C5C6C7C8C9C10Total
Genes (8): C12orf57 C2 C3 C4A C5 C6 C7 C9
